Paper: PMC5597596
Source: Rummagene, which extracts columns of genes from supplementary tables. Genes are given as human symbols even where the study used another organism, and not in the table's order.

Column: 41598_2017_11523_MOESM2_ESM.xlsx-Feuil10-Gene_symbol
Caption: effect on hair pigmentation (Anthony Shum, pers.comm.), which is in contrast with the bovine p.R**1**  Supplementray Data 1
Genes (605): FHOD3, ALOX15B, PRDM2, LMTK2, PRP4K, ADK, SDK1, MMP9, ABI3, TCF7L2, IRS1, GAPT, TATDN2, SHANK3, SERP1, ADAR, NRARP, PLA2G3, IGFBP6, GNMT, TRIM10, MAST4, OTUD1, PLET1, SOCS7, MAP3K2, GATA6, TWNK, H2AC25, MYRIP, KCNJ15, SH3BGRL, ECEL1, KAT6A, ASAH2, EML5, SOCS6, EXO5, FIBP, FIBIN, CCDC92, EP300, HIPK1, ZBTB11, CEP78, TFAP2A, SPIRE1, HYCC1, CASP2, KRT85, RSF1, CCDC88A, PIK3R3, DYRK1A, TENT4B, AGO2, SELENOO, IRS2, ZNF609, DLX3, KERA, MAGEL2, ZFR, ATP6V0D2, TPBGL, ERCC4, PDCD1, CST6, APCDD1L, NCOA6, PTPRB, ARID4A, TP53, ATRX, AJUBA, RHOG, HSPH1, ZNF507, ACVR1B, BMPR2, SMTN, LRIG2, ADCY1, LMCD1, OCA2, XPNPEP3, ERMP1, GIMAP8, PRPSAP2, ZCCHC14, LYSMD3, RGS10, LMF1, BARX2, KLF3, PTGDS, CLOCK, DAP, METAP2, CXCL14, ABCC5, RDX, EFHD1, FABP7, ARSI, TRANK1, LHCGR, EPN2, SPTY2D1, STAR, PICK1, CCDC8, NHSL3, LSM6, MST1R, PYCR1, KLF10, PAIP2B, SLC12A6, FAT2, BICDL1, SYNE1, IL22RA1, PRRT1, ATP6V1G1, CHD1L, PGAP1, CRELD1, BANP, NMNAT1, SUSD1, PPTC7, SLC25A36, FRY, KRT74, SMC4, MYO9A, AMOT, HMOX1, BICD2, FNIP2, DPP9, ACACB, VCPIP1, KIAA0408, SLC2A3, ACTN1, FAM167A, MDN1, MYOZ1, GTF2I, WIPF3, SLC26A2, ZNF596, SORBS3, ALOX5AP, NUMB, NAPA, DNAJC5, HECTD4, SPTLC2, LSR, SLC25A35, BOC, RPTN, SETD1B, RETREG3, CXCL6, MPHOSPH8, EHHADH, NOL9, QKI, CCNT1, RPRD2, PLAGL1, JADE2, DAW1, HSPA6, UNC5B, PLXDC2, CLCN5, MAML1, ACAP1, HYCC2, NEMF, OTOR, XK, ARHGAP35, DDI2, CNNM4, SHROOM2, STXBP5, MBNL3, SLX4, ATG16L1, TM7SF3, HSPA4L, LEF1, TSPAN10, WDR47, WDFY3, CCDC85B, COL4A5, MCRS1, LTBP3, CYP51A1, GRIK5, CYP4X1, RTN4R, CERT1, GJA1, RCAN1, STMN1, ATXN1L, CAMKK1, LARP1, PCDHGA8, CAPNS1, TMOD1, AKAP13, CYP8B1, SLC35C1, ATP10B, PRSS27, PDPN, RTP3, HERC2, ABCC11, FAM234A, NCOA2, OXT, TMSB10, ANKRD65, GSTT1, CBLN4, MRFAP1, KANSL1, ATF7, SLC27A6, NOP58, SOX6, FNBP1, LRRN2, CEP97, NEDD4, KRT35, LBH, PPM1K, BTBD7, SELENOI, ZNF575, PDLIM4, FASTKD2, SETD5, C2orf69, SYT15, NCOA3, ASXL2, PXMP4, NEXN, PDZD2, KLHL11, NPY, CD19, LDB1, HAPLN3, KMT2A, SLC35E2B, FARP1, SEMA4D, ST6GALNAC2, TENM3, CDON, RASSF3, TANC2, AGO1, ASB7, RFWD3, FCHSD2, NR1D2, MAP1B, OSBPL2, KLK10, ZDHHC15, SAMD11, ZNF784, APC2, KRT17, ZSWIM4, ENPP5, THBS4, HLA-DRA, SLC29A1, CAPN7, KIF21A, GRK2, RYBP, RBM47, GLT1D1, CSNK1E, TNPO1, HSPA1A, ATP1B3, PTGES, MYCBP2, LGR6, PMPCB, PCYOX1, CTPS1, LY6D, MRPL1, MTMR9, CXCL10, RBM41, HPN, SGK3, KMT2D, ZNF548, KMT5A, PHC3, TAP2, AGMAT, RUBCN, KMT2C, NKD1, INTS2, ZNF414, CCDC112, TRAPPC10, PTP4A3, ATRN, GOLGA3, CCAR1, STEAP1, GLB1L2, C1QTNF12, ZFYVE26, EPB41, APAF1, ATXN7, BAZ2B, KLHL21, RAB27B, FEZ1, ZNF333, CLEC12A, CACNA1S, CASKIN2, B4GALT6, CXCL16, KASH5, UBN2, CREB3L2, ABI1, CAMSAP1, RBM15, LRRC4C, PADI4, RBMS1, USP31, FGFR3, CREBZF, ENTPD4, LARP4B, TGFB1, CD24, SPEF1, CDK12, SPEN, IFT88, PYCR3, SMCR8, FOXJ3, PTN, SLC15A1, CDKL5, GSDMA, CPSF7, TTC7A, SETD3, PLAGL2, NHSL1, PLSCR2, SCGB2A2, PHF11, SPTSSB, UBXN7, ZBTB25, GNLY, LRRC4, DNMBP, PADI3, KIF13A, ASB6, CSRP1, CEP112, GALNT7, SEC23IP, ABCC4, SLC30A4, KDM2A, CXCL2, FOXJ2, GID4, MARF1, LPCAT3, TBC1D2B, ASB2, BTBD3, MAP2, GAN, PTOV1, TYRP1, THOC7, PTGDR, EGR2, CA2, DUSP10, ZNF77, RDH10, KTN1, GADD45G, SCGB1D1, CNN3, NFKBIA, ARID5B, SEC24C, SLC6A17, MATN4, RGS16, CRTC3, VCAM1, ZKSCAN8, GPR33, BORCS7, AVIL, TNPO2, CMIP, SCAF1, P2RX3, MAU2, IPPK, AMOTL2, CCDC142, RAD50, KDM1B, IL34, SINHCAF, DCUN1D3, SERTAD2, TSKU, RC3H2, OSBP2, PLPP4, RORA, ZNF75A, GLS, BEX5, S100A3, FXYD6, IL25, CNST, KPRP, HAS2, KIFC3, RND3, CCDC6, ARHGEF19, HNRNPD, IP6K1, AMDHD2, ZFP64, HES2, RAD23A, ZNF652, KRT73, NFIB, CDC42EP3, ACKR4, TET3, MFAP3L, PDLIM7, UBL7, TFPI2, OTULINL, CTSC, DIPK2A, CPA5, TMSB4X, TTYH2, AP1G1, SUGP1, CHP2, LHX2, SESN1, MYL9, FZD10, MED13, CSPG4, GOLGA7B, NFYA, EVI5, IGFBP5, VPS13D, GDA, TM4SF1, CCN2, PARD6B, ICAM1, HMGN2, ERN1, MSL1, SLC27A5, TNKS, NRIP1, CYP3A4, GPATCH2L, MSL2, KRT71, CEMIP, TASOR2, TMPRSS13, LTBP4, AFF1, PBX1, TMEM37, KRT79, HS3ST6, ASS1, FLRT2, PRICKLE4, SMURF2, IL33, SNN, CCDC152, KRT25, USP37, CAMK2N1, CDO1, CEP76, TMEM222, DUOXA1, MAP3K3, ZYG11B, LTB4R, GPC1, SH3RF2, EIF5B, DENND11, RGS20, ITGA10, ISM1, HSD3B7, CCNI, DDX17, NIM1K, PHF8, MYCN, FOXA1, LYST, ACTB, DIP2A, DIP2C, WDR7, CRAMP1, PRKDC, CCZ1, RALGAPA2, NUFIP2, AR, GJB4, ANKLE2, TET2, LACC1, SLC39A2, MAPKBP1, RAB15, CBLB, TMEM245, RSKR, TGFBR3, CCDC3, RASEF, SHF, DIDO1, DNAJC2, MIF, KLK8, PPDPF, C1QTNF7, ARGLU1, AURKC, SREK1, CFAP46, GJB2, PRDM10, PRSS2, ARL4C, MIER3, TCF7, ZNF573, RELB, AGMO, DUSP8, DLC1
